Paper: PMC9046531
Source: Rummagene, which extracts columns of genes from supplementary tables. Genes are given as human symbols even where the study used another organism, and not in the table's order.

Column: 10549_2022_6562_MOESM2_ESM.xlsx-Median_Normalized-Unnamed_1
Caption: Supplementary file2 (XLSX 484 kb)
Genes (685): AARS1, ABCG2, ABHD5, ABITRAM, ACOT2, ACOT8, ACOX1, ACP4, ACSBG1, ACTR1A, ADA, ADCK1, ADGRE1, AFP, AGMAT, AJUBA, AK7, AKAP1, AKR1C2, AKT1, ANP32A, ANTXR1, ANXA13, AP1B1, APLNR, APOBEC3B, APOE, AQP3, AQP9, ARAF, ARF3, ARFGAP1, ARHGAP11A, ARID2, ARIH2, ARL4C, ARL6IP1, ARMCX1, ARSA, ASB5, ASCL1, ASF1B, ASPSCR1, ATF3, ATG13, ATIC, ATP13A1, ATP6V1B2, ATPAF2, AURKB, AVPI1, B3GNT6, BACC1, BACE2, BACH1, BAG1, BAG4, BHLHE40, BIRC2, BIRC5, BLZF1, BMF, BMP2, BMPR2, BOLA2B, BPIFA1, BRAF, BRCA1, BST2, BTG4, BZW1, CA2, CA4, CAMK2B, CAPN5, CASQ2, CCAR2, CCDC107, CCDC120, CCL2, CCN1, CCNA1, CCND1, CCNDBP1, CCNE1, CCS, CCT8L2, CD160, CD37, CD48, CDC25B, CDC37L1, CDC42, CDC42EP1, CDC45, CDCA4, CDH12, CDIN1, CDK16, CDK2, CDK9, CDKN1B, CDKN2A, CDKN3, CEACAM5, CEACAM8, CELA2B, CES1, CFAP36, CHD5, CHEK1, CHGB, CHIC2, CHID1, CHRNB1, CHST11, CKS2, CLDN3, CLK3, CLSTN1, CMTM2, CNKSR1, CNOT2, CNOT6L, CNTD1, COQ6, COQ8A, COX6A2, CPLANE2, CPNE1, CREB3L4, CRELD1, CRHR1, CRYZL1, CSNK1A1L, CSNK1E, CST3, CSTPP1, CT45A3, CTAG1A, CTAG2, CTSG, CTSK, CXCL8, CXXC5, CYTH2, DAPK1, DBH, DCBLD2, DCTN4, DDR1, DDX17, DDX43, DEFB116, DEFB130A, DEFB136, DESI1, DGCR2, DGLUCY, DHFR, DHX16, DIRAS3, DLD, DMAP1, DNAJA1, DNAJA3, DNAJB12, DNPEP, DPEP1, DR1, DRG2, DXO, ECD, ECHDC1, EFTUD2, EGFL7, EHD4, EIF2B3, EIF3D, EIF3E, ELOVL2, ELP4, EMP1, EMX2, ENTHD1, EPCAM, EPHX4, ERAL1, ERCC5, ESAM, ESR1, ESYT2, EZR, F3, FABP1, FABP3, FAM156A, FAM167A, FASTK, FBXO31, FBXO44, FCER1G, FCRL1, FES, FGFR1, FGFR4, FGR, FIS1, FKBP11, FKBP4, FLCN, FLT1, FN3KRP, FOLR1, FTSJ3, G0S2, G2E3, GALNT10, GALNT15, GAS2, GAS2L2, GATA3, GGA1, GGN, GGT1, GIMAP7, GJA1, GJA5, GJA8, GJB3, GJC3, GK, GLIS2, GMEB1, GP1BA, GP9, GPAA1, GPLD1, GPN1, GPR25, GPR3, GPS2, GRK2, GSK3B, GSTT1, GTPBP1, GTSE1, GZMA, H1-6, H2AC7, H2BC13, HACD1, HACL1, HAPLN1, HAUS6, HDAC8, HINT2, HK2, HK3, HLA-A, HLA-DOB, HMGXB4, HMOX1, HOXA3, HOXB7, HSD17B4, HSF2BP, HSPA1L, HSPB1, HSPB8, HTR3A, HTR3B, HTRA3, ICAM3, IGF2BP2, IGF2BP3, IGFBP1, IGSF3, IKBKG, IL21R, IL2RB, IMMP1L, INS, INSL6, IQCF2, IRF4, IRF5, ISLR, ITGB5, ITK, KCNE1, KCNH2, KCNJ2, KCNK6, KCNN4, KCNRG, KHDRBS3, KHK, KIF22, KIF2A, KIF2C, KLHL22, KLHL41, KLRC1, KPNA4, KRCC1, KRT37, KRTAP5-9, LCN2, LDHB, LENG8, LGALS2, LHX1, LHX3, LILRB5, LMF2, LMNA, LOXL4, LRCH3, LRCH4, LRP12, LRRFIP1, LYAR, LYRM2, LZTFL1, MAB21L2, MAGEA1, MAP2K2, MAP3K14, MAP4K1, MAPK10, MAPK14, MAPK4, MAPKAPK5, MAX, MBNL1, MCHR1, MCRS1, MDGA1, ME1, MEF2C, MEST, MFAP4, MGAT3, MGST2, MICALL1, MICU1, MINK1, MITD1, MKX, MLH1, MMP1, MNDA, MOB1A, MOCOS, MORN4, MPP2, MPPED1, MRO, MRPL36, MRPL38, MRPS26, MRTFA, MT1M, MTCH1, MTMR3, MTPN, MUC1, MYC, MYG1, MYH9, MYO1F, MYPN, NADK, NAE1, NAT8, NDP, NDUFA3, NDUFA9, NDUFV2, NEFL, NEK7, NFIC, NGLY1, NMNAT2, NMS, NOA1, NOP53, NOSIP, NR0B1, NRBP1, NRG1, NSDHL, NSFL1C, NSL1, NSUN5, NUDT11, NUTF2, NXF3, OGDH, OPTN, OR51E2, OR52B2, ORMDL2, OSBPL2, OSCP1, OTOP3, OTX1, OXCT1, PABPC3, PAGE1, PAIP2, PAK4, PAPSS2, PARP1, PAX2, PCDH11Y, PCK1, PDGFA, PEA15, PEX11B, PEX2, PHAX, PHYH, PIH1D2, PIK3CD, PINK1, PIP4K2C, PIP4P2, PKLR, PLAA, PLAGL1, PLAGL2, PLEKHA4, PLEKHH2, PLEKHJ1, PLLP, PLPPR2, PLTP, PML, PMP22, PNMA6A, POLD1, POLR1D, POLR1G, POLR1H, POMC, POMZP3, POP4, POPDC2, POU2F3, PPARA, PPIL2, PPM1B, PPP1R3C, PPWD1, PPY, PRAM1, PRAME, PRDX2, PRKAB2, PRKACG, PRKCZ, PRL, PRMT5, PROS1, PSMB1, PSMC1, PSMD8, PSME1, PSME2, PTER, PTGFR, PTP4A1, PTPA, PTPRA, PVR, PXDN, RAB29, RAB2B, RAB30, RAB3B, RABAC1, RABL2A, RAD51AP1, RAET1L, RAG2, RAMP2, RASAL1, RASD2, RBFA, RBM12, RBM45, RBM8A, RCAN1, RCAN2, RIN1, RIPK2, RLN1, RNF112, RNPEP, RO60, RP2, RPA4, RPL10, RPL19, RPL28, RPL3, RPL7L1, RPLP0, RPN2, RPS27L, RPS3, RPS6KA2, RPS6KB2, RRP9, RTBDN, RTN4R, RUNDC3A, RXYLT1, S100A1, SAP130, SAP18, SCARB1, SCFD2, SCG5, SCIN, SCYL3, SEC14L2, SEC14L4, SEC22C, SECISBP2, SERINC2, SERPIND1, SF3B4, SGSM3, SH3GL1, SH3GL2, SHPK, SIL1, SINHCAF, SIRPG, SIVA1, SLC11A2, SLC22A5, SLC25A13, SLC26A6, SLC27A3, SLC27A5, SLC2A7, SLC30A8, SLC31A1, SLC35B2, SLC37A3, SLC39A6, SLC41A2, SLC4A2, SLC7A4, SMC4, SMC5, SMN1, SMYD3, SNCB, SNF8, SNRPE, SOAT1, SORD, SP2, SPATA17, SPATS2L, SPCS3, SPOCK2, SPSB1, SREBF2, SRSF5, SSMEM1, SSR4, SSTR1, ST14, ST6GALNAC3, ST8SIA4, STARD6, STAT3, STIM1, STOML3, STYXL1, SUPT20H, SUSD6, SUV39H2, SYMPK, SYNDIG1, SYNGR1, TACO1, TAF11, TAF1B, TAF1D, TCEA2, TEAD2, TEF, TEKT2, TEX14, TEX26, TFB1M, TFCP2, TGFBR2, TGM7, TGOLN2, THG1L, TIGAR, TIMP3, TJP2, TMEM101, TMEM171, TMEM208, TMEM268, TMTC4, TNFRSF10B, TNFRSF11B, TNFRSF21, TNK1, TNNT1, TOB1, TONSL, TP53, TPD52, TPST2, TRAF6, TRAK1, TRERF1, TRIM21, TRIM28, TRIM39, TRIP10, TRPV2, TUBA3D, TUBB, TUBB2A, TUBE1, TXLNB, TYK2, U2AF1, UBE2B, UBE2T, UBL3, UFC1, UGT1A5, UHRF2, UNC50, USP30, VCL, VCX3A, VDAC1, VPS39, VPS4B, VPS54, VTI1B, VXN, WDR24, WFDC1, WFDC2, WNT10B, WSB1, WWP2, XPNPEP3, YAF2, YARS2, YWHAH, YWHAZ, ZDHHC7, ZFP64, ZMYND12, ZNF257, ZNF34, ZNF383, ZNF513, ZNF580, ZNF582, ZNF597, ZNF620, ZNF626, ZNF70, ZNF74, ZNF75D, ZNRF3, ZXDA
